Paper: PMC10224589
Gene lists read by software from the paper's tables and supplementary files (Rummagene). Names were converted to human gene symbols, whatever the organism studied; row order is not kept.

Column: 11689_2023_Article_9482.nxml--Gene
Caption: majority of these MDEMs are associated with neurological dysfunction and more specifically, NDDs (Table **1**)  MDEM genes associated with neurodevelopmental disabilities and reported neurobehavioral phenotypesALG13ASH1LASXL1ASXL2ASXL3ATRXBPTFBRPF1BRWD3CHD1CHD2CHD3CHD4CHD5CHD7CHD8CREBBPDNMT3ADPF2EEDEHMT1EP300EZH2HDAC4HDAC6HDAC8KAT5KAT6AKAT6BKAT8KDM1AKDM3BKDM4BKDM5BKDM5CKDM6AKDM6BKMT2AKMT2BKMT2CKMT2DKMT2EKMT5BMBD5MECP2MORC2MSL3NSD1PHF21APHF6PHF8PHIPPRDM13PRDM8RAI1RERESETD1ASETD1BSETD2SETD5SMARCA2SMARCA4SRCAPTCF20TET3UBR7WHSC1 (NSD2)ZMYND11
Genes (67): ALG13, ASH1L, ASXL1, ASXL2, ASXL3, ATRX, BPTF, BRPF1, BRWD3, CHD1, CHD2, CHD3, CHD4, CHD5, CHD7, CHD8, CREBBP, DNMT3A, DPF2, EED, EHMT1, EP300, EZH2, HDAC4, HDAC6, HDAC8, KAT5, KAT6A, KAT6B, KAT8, KDM1A, KDM3B, KDM4B, KDM5B, KDM5C, KDM6A, KDM6B, KMT2A, KMT2B, KMT2C, KMT2D, KMT2E, KMT5B, MBD5, MECP2, MORC2, MSL3, NSD1, PHF21A, PHF6, PHF8, PHIP, PRDM13, PRDM8, RAI1, RERE, SETD1A, SETD1B, SETD2, SETD5, SMARCA2, SMARCA4, SRCAP, TCF20, TET3, UBR7, ZMYND11
